Source: Rummagene, which extracts columns of genes from supplementary tables. Genes are given as human symbols even where the study used another organism, and not in the table's order.

Genes (10): ATG5 CDCA7L CEP120 ELL2 JARID2 PREX1 RUNX3 SMARCD3 TNFRSF13B WAC
Column: 41467_2021_Article_27666.nxml--Unnamed_4
Caption: In L363, **1**  Variants showing FDR <5% in both L363 and MOLP8 cells, with MM risk alleles underlinedGeneELL2SMARCD3RUNX3TNFRSF13BTERCATG5PREX1JARID2WACCDCA7LCEP120

Paper: PMC8748989
